Paper: PMC8184995
Gene lists read by software from the paper's tables and supplementary files (Rummagene). Names were converted to human gene symbols, whatever the organism studied; row order is not kept.

Column: 41598_2021_91373_MOESM3_ESM.xlsx-Sheet1-Unnamed_8
Caption: 232 genes were down-regulated. The results of all DEGs were displayed in Supplementary Table **S3**  Supplementary Table S3
Genes (784): CBL, MRPL23, FBLN1, COMTD1, RASD1, GUCY1A1, DPCD, FABP3, GPD2, PCOLCE2, PKN2, DOCK9, CHCHD5, ZNF236, TSPAN13, PTPN11, PREPL, PECAM1, UGGT1, ABCB1, HBB, MYL2, OLFML2A, NPTX1, NUDT14, DPY19L4, NT5M, BMP6, CREB3L2, KRT8, SETDB2, PCNX1, UROS, IL7R, ARSI, SPAAR, USP31, RGS6, ANTKMT, CPD, AGPAT2, ATOX1, ITPR2, CARS2, ARL2, PGAM2, HIP1, MRPL21, MCHR1, ANKFY1, CALD1, ZKSCAN1, NFIA, AFF4, RLIM, IQGAP1, COL5A2, EMILIN3, ITIH5, PRX, TACC3, GPR155, LUZP1, FBN1, PTPRG, ANO1, PRADC1, STXBP6, TSSC4, B3GNT9, MRPL28, CMPK2, ATRX, LTN1, HMCN1, OXLD1, CACNA1E, SLC7A8, EPS8, CLIC4, EFR3B, ARMC12, ANXA1, MEOX2, DHRS7C, MRE11, TMEM80, PRKAA2, INSYN1, SCN1B, SP4, INHBB, CYBRD1, DEXI, PLD1, ELF4, KLF9, GFPT1, MYOD1, IFITM3, STARD13, LOXL4, GLRX5, FITM1, KALRN, NPAT, NTRK2, KCNMB4, PI15, ANKRD44, AKT3, THOC2, SNTB2, POU2AF1, ZC3H12C, DCHS1, DIPK2B, RNASEH2A, ZDHHC2, FZD4, ATF2, RC3H2, MISP3, SLC16A2, PSD3, CBX8, ADRA2B, FZD1, CARD11, CEP162, MAL, XIRP2, MBTD1, FBLN5, TJP2, ABLIM1, GNAQ, SACS, TAGAP, BACH2, FAM131C, B3GAT3, AK5, PDGFD, TMEM134, CLN8, NAMPT, MRPL54, BLTP3B, GXYLT1, NOL3, TRAK2, STARD10, TTLL7, MYLK, MGST1, ATP8B1, EPB41L2, ABCC9, NCOA3, MOSPD3, PPP1R16B, ATP5MC1, BAZ2B, NFATC2, DGCR6L, MYH10, CDON, HOOK3, ADCY5, PLCG2, HMBS, AARSD1, FNIP1, GCNT1, LYST, SPON1, CD47, BRI3, ANKRD12, METRN, GALNT15, ELOVL5, PHOSPHO1, DIP2A, FXYD1, PTPRK, ITPR1, DHRS7B, TMCC2, KCNN1, ARHGAP31, SMC1A, WRN, MXD3, SPTY2D1, INPP4B, SIM2, HERC6, MYH11, PLCB1, LTBP1, TRIM33, ITGA6, MED13L, TGFBR3, STOM, CMKLR1, ABCD1, PEG3, ZSCAN30, GASK1B, CHST3, PEAK1, ZFHX4, HDDC3, CEP350, HSPA12A, DENND4C, FBXL22, RAPGEF6, UGT8, ITGB4, LCOR, FRS2, KLHL9, SASH1, GLCE, FOXO3, FGF2, OSBPL8, TRAF4, TSR3, MACROD1, PHC3, GIPC2, SECISBP2L, HRAS, NF1, CYYR1, NOTCH2, N4BP2, KIF22, NDUFA13, STRN, NID1, ITGAV, NKAIN1, ZNF432, ABL2, GNG12, NAV3, ITPRIPL1, FN1, MAN2A1, COL8A1, ZIC2, TNKS2, ZBTB41, PHIP, COLGALT2, FAM107A, ACTG2, FNBP1L, TNNT1, LUM, BRWD3, TNC, XDH, SLC38A1, ATP11C, AK1, ECM2, MIER3, PITPNC1, TES, CNTN1, CDC34, TYSND1, RXRG, SERINC2, LPAR1, PTPRB, TCF4, ACSL4, RIPOR3, FGL2, AMER1, ZC3HAV1, WWTR1, RETREG1, LRP1, RBM27, ANGPT4, TMEM225B, ARHGAP29, ALKBH7, APBB2, MDM4, NDRG1, NENF, KIF1B, LHPP, PLP1, MX1, PPL, KIF27, TNKS, CGNL1, BCL2, NEMP1, MPZ, CADM3, CATSPERQ, LVRN, RAPH1, GOLGB1, KCNAB1, ADAR, CEP85L, UHRF2, RC3H1, ACAP2, PGM2, TMEM141, SLC25A24, RND2, PYGL, CHST15, STRIP2, BPTF, PLSCR4, BACH1, SELENBP1, KIRREL1, GADD45GIP1, NRP2, DCTPP1, LMTK3, NCBP2AS2, CCDC186, CISD3, ZNF358, OAF, FER, FUCA2, NOSTRIN, KLF3, FAM114A1, NDUFS8, NTN1, SLC23A2, COMMD5, TMTC1, GTF3C4, CASQ1, PIK3CA, GRTP1, KLF7, TTBK2, FAT4, KRAS, SAMD8, ST8SIA4, DBN1, MYO6, PPP1R1A, STBD1, STC1, GDF1, LRRC14B, HCFC1R1, PCF11, IFNAR1, ZNF366, ACTA1, SDHAF1, B3GALT4, IL6ST, KDM7A, GPT, CHRDL1, SLC7A2, C1R, STAG1, LENG1, TNRC6B, LAMB1, NCMAP, GCNT2, CLEC1A, ICAM1, CLIC2, RASGRF2, DLC1, CEACAM1, IREB2, PSMG4, GJA5, UTRN, LHFPL6, JMY, CEP68, SEMA5A, RAMP1, THAP7, EMC9, NUDT22, SPOPL, FAM91A1, TP53I13, STOX2, DDR2, ZBTB10, PRKAR2B, DUSP6, FLNA, TBL1XR1, SERPINB9, TMEM160, AXL, PKD2, PCYOX1, RNF208, ABCG2, STXBP4, ATP1A4, HMCN2, SPATA13, KLHL24, PTGDR, EEIG2, ADAM17, CREB5, ARSJ, MYRIP, FGFR1, SH3BGRL2, TMEM245, TM7SF2, SVEP1, CHRNE, PTPN9, DRP2, NFAT5, NRROS, SLC10A7, FRZB, GPR137B, ATP13A3, PGLYRP1, BDP1, EXOSC6, COBLL1, XG, CLCN5, VPS13A, NRIP1, PUM2, METTL26, MEDAG, ABCB9, DIAPH2, USP13, RGS5, DCN, PREX2, UBR1, ERO1A, SCARA5, ADAMTS1, KRT19, RIMKLB, SHROOM4, ATP7A, HSPA13, KRT18, ZNF704, OTULINL, MYO9A, GLA, ITGA9, PCGF5, RFWD3, NMRK2, UBXN7, RO60, DUSP23, ADSS1, FOXP2, CRYBG1, PARD3B, PPM1J, SMC2, GUCY1B1, CRYBG3, PHLDB2, LMBRD2, IBA57, B3GNT2, MEIS2, ATP2B4, CCN3, CIDEA, SELENOO, KANK4, VPS13B, MRPL40, CRISPLD2, LY6E, CCNT1, CFLAR, DUSP15, MUL1, TMEM184A, MRPS26, ZBTB46, NID2, BSG, BARX1, STARD9, ACTN1, PLIN5, RNASE4, PALM2AKAP2, MCRIP2, MAGIX, TFPT, FBXO32, GFAP, RALGAPB, PDK2, MYCBP2, MTFP1, TPI1, MTCL2, SHE, PHACTR2, HECW2, TMUB1, PPP1R3C, TNNI1, NEDD9, PLLP, ADAMTS9, NIBAN1, FASTK, NTRK3, PPP1R14B, MACF1, CAV1, EBF1, TGFBR2, PIK3C2A, MTMR12, EGFR, LAMA3, FNDC10, XIAP, TIMP3, SMC5, MIER1, PIK3R3, NPM3, KCNK12, WWC2, RYBP, HERC1, DENND5B, AGAP2, SLC33A2, SETD7, KLF12, MMRN2, UHMK1, SAMD9, HIPK1, PHPT1, SFRP5, PTPN4, PDS5B, TANC1, FAT1, ADGRL4, LIFR, MRPL12, FAM43B, ACP4, USP6NL, NIN, FCHSD2, ANO6, SBK2, NBEAL1, SHPRH, RELN, ENPP1, ATF6, UBN2, FBXO30, PDGFC, CFH, EFEMP1, TET2, MED13, SLC8A1, CLOCK, ST6GALNAC4, EDNRB, LAMC1, MAP3K20, LRRC8B, DIPK1C, LRRC1, KMT2A, DNLZ, CREBRF, MAN1A2, ATRN, EGFLAM, BMP3, MYEF2, TSHZ2, ITPR3, KLF6, F3, CLCF1, MRTFB, NDUFAF8, DPYD, PTPMT1, MYO5A, EMP1, CDK17, LBR, PAM16, GNB4, ANAPC15, CAVIN2, SLC25A1, STK17B, HEY1, DMXL1, LPP, SOX6, CDH11, ANGPTL1, EMILIN1, ICOSLG, CACNG6, SEMA6D, TGFBR1, RTL5, SBSPON, LDLRAD3, TEK, PATJ, SPTLC3, ALKBH4, MAST4, FMO5, AOX1, LYVE1, TAB3, PHF6, HEATR5A, ATM, ZNRF1, S1PR1, MAOA, DHRS13, SMG1, CALHM5, CTTNBP2NL, MMP11, LRBA, NHSL2, LRRC8C, RTN2, RNPEPL1, SNX30, PM20D2, TECR, PTPA, BTAF1, NCOA2, MZT2B, TACC1, MTMR11, MATN2, FAM120C, WDFY3, MOSPD2, ROCK2, MB, EIF2AK2, SLC2A4RG, KMT2C, SHISA4, CDK19, CBLB, F2R, LRP3, NYNRIN, SFRP1, SAMD11, ROBO1, LSMEM2, PDE3A, ITGA8, MRPS25, LIN7B, ADGRF5, CLDN1, FNBP1, FOXO6, CALCRL, RPS19BP1, ADAMTS15, CARNS1, KITLG, COL15A1, RSBN1, PPP1R9A, ELMO1, DNPH1, CACNA1C, PIGZ, LRCH3, SPATA20, ABCA9, MYLK2, THBS1, MAP3K2, ABCA6, RORA, C1S, SCN7A, C2CD4B, LGALS1, DMPK, CSF2RB, LEMD3, ANKHD1, HEG1, TRPT1, DST, LIPG, MIEF2, PTPRE, KAT6A, FLT1, COL6A3, ADAMTSL3, CDC42BPA, FILIP1, ENDOG, MYOG, TMOD3, PTPRJ, SIX2, CYC1, CACNA1H, PDGFRA, CYP1A1, CEP152, RHBDD3, LNX1, SCX, ARID5B, GPM6B, LAMA4, PDGFRB, PLS3, TNNI2, NEURL2, NDUFS6, SMIM14, IFI16, VIT, PTPN13, LNPEP, EVI5, VAT1L

Column: 41598_2021_91373_MOESM7_ESM.xlsx-Sheet1-Unnamed_2
Caption: information of these genes could be searched in Supplementary Table S3 and Supplementary Table **S7**  Supplementary Table S7
Genes (13): TEK, ATP2A1, HSPA13, ITGAV, MYL2, MYPN, THBS1, ACTN1, HSPA12A, ATP2B4, TPI1, PPARG, TGFBR1

Column: 41598_2021_91373_MOESM8_ESM.xlsx-Sheet1-Unnamed_1
Caption: involvement of these genes in GO terms and pathways were presented in Supplementary Table **S8**  Supplementary Table S8
Genes (6): TGFBR1, ATP2B4, ITGAV, TEK, ACTN1, THBS1

Column: 41598_2021_Article_91373.nxml--Symbol
Caption: loss identified in these QTLs remain still very limited. As listed in Supplementary Table S**6**  Candidate genes related to WHC or drip loss reported in previous reportsHSPA1LHSPB1HSPB7HSPH1PPARγMYH1MYH7MYH10MYL2MYPNMSTNTPI1ACTN3ATP2A1
Genes (13): MYL2, ATP2A1, HSPB7, HSPH1, MYH1, HSPB1, MSTN, MYPN, ACTN3, TPI1, HSPA1L, MYH10, MYH7

Column: 41598_2021_91373_MOESM6_ESM.xlsx-Sheet1-Unnamed_1
Caption: loss identified in these QTLs remain still very limited. As listed in Supplementary Table **S6**  Supplementary Table S6
Genes (10): HGD, CAPN1, LEP, PPARG, TG, MYPN, POMC, CAST, MSTN, GH1
